Paper: PMC5978935
Gene lists read by software from the paper's tables and supplementary files (Rummagene). Names were converted to human gene symbols, whatever the organism studied; row order is not kept.

Column: 401_2018_1810_MOESM2_ESM.xlsx-tableS2-Unnamed_4
Caption: Supplementary material 2 (XLSX 31 kb)
Genes (37): NFRKB, RPA2, RDM1, MGMT, RNF4, HLTF, SMC1B, CDC25B, PIAS1, ATRIP, BCAS2, POLR2I, EYA1, MMS19, RAD21, UBB, STN1, CCNA1, MVP, POLE4, NHEJ1, XRCC1, WEE1, CDK2, SMARCA5, RUVBL2, DDB2, MTOR, UBC, PER1, TTI2, TELO2, MLH3, EID3, ARID1B, SMC4, DMC1

Column: 401_2018_1810_MOESM4_ESM.xlsx-TRT_CPG-Unnamed_14; 401_2018_1810_MOESM4_ESM.xlsx-TRT_CPG_CODEL-Unnamed_17
Caption: Supplementary material 4 (XLSX 41 kb)
Genes (24): STN1, MGMT, EYA1, SMC1B, EID3, RDM1, DDB2, RAD21, RUVBL2, POLE4, MVP, SMC4, XRCC1, ATRIP, CDK2, SMARCA5, UBB, CCNA1, RPA2, MTOR, POLR2I, DMC1, BCAS2, MLH3

Column: 401_2018_1810_MOESM3_ESM.xlsx-TableS3-Unnamed_19; 401_2018_1810_MOESM3_ESM.xlsx-TableS3-Unnamed_21
Caption: Supplementary material 3 (XLSX 29 kb)
Genes (74): ERCC1, NCAPD2, CCNE1, KAT2A, RAD54L, CHEK2, GADD45A, PER2, PIF1, CIB1, PRMT6, RRM2B, NABP1, CCND3, XRCC1, MTOR, FAAP24, INO80C, RRM1, SFR1, TERT, CLSPN, RAD9A, NFRKB, UBA2, ARID1A, MDM2, POLN, PARP3, BLM, MGMT, DDX11, PER3, NPM1, CDK2, MLH3, SMUG1, CDC25B, TNKS, ATRIP, NHEJ1, POLE4, PAXIP1, RAD54B, RPA2, NEIL2, EYA1, DCLRE1A, SMC1B, POLR2I, GEN1, DCLRE1B, MAD2L2, POLE2, NCAPH2, POLH, ELOA, POLR2F, CRY2, FANCE, NSMCE1, EYA3, CDKN1A, BCAS2, POLD1, RUVBL2, RAD51B, RPS27L, TP53, USP1, POLL, DMC1, YBX1, H2AX
